Paper: PMC12213335
Source: Rummagene, which extracts columns of genes from supplementary tables. Genes are given as human symbols even where the study used another organism, and not in the table's order.

Column: fvets-12-1620128.nxml-Table_2-Gene
Genes (5): CRP, CRY1, GALK1, GAPDH, SLC7A11
